Source: Rummagene, which extracts columns of genes from supplementary tables. Genes are given as human symbols even where the study used another organism, and not in the table's order.

Genes (111): FOS CBX2 TRIP13 UBE2C TTK VGLL1 NEK2 CD52 LAD1 S100P CITED4 ROPN1B FOXM1 PIP TMEM119 RAC2 TGFBR2 LCN2 PRC1 MUC16 HBA2 KIF2C CXCL12 ADH1A ELF5 SFRP4 ROPN1 SVEP1 KRT81 MYH11 RHPN2 GABRP GZMK PLAC9 FABP4 KLRB1 APOD CTSG KIF1A BAIAP2L1 IRF8 MT1G LYZ KRT7 EXO1 GIMAP7 CCNB2 PITX1 FZD9 KRT17 MFAP4 CLDN5 DCN NDN PTGDS TFF3 CDCA5 PRKCB SPARCL1 SOX10 ABI3BP COLEC12 CFD TMSB15A ELF3 DSP DHRS9 TOP2A CENPF MSLN KRT19 TFAP2C FCER1A UBE2T FOXC1 ENPP2 ITM2A KRT6B ANKRD30A CCL15 CGN SELENOP HBB RAB25 AURKA SRPX CDC20 CCL19 INAVA CTSK SLC40A1 BIRC5 TSPAN7 MCM10 KRT86 ALDH1A1 CKS1B ART3 KLK5 KIF20A AURKB CCL21 ASPM CDCA7 RASD2 VTCN1 TPX2 MELK PHGDH CD79A PROM1
Column: Data_Sheet_1.docx-0-GeneName
Caption: 2011. Then, we integrated TNBC gene expression and genomic alteration data as shown in **Supplementary Figure 1**  Click here for additional data file

Genes (11): SOX10 CD52 PRKCB GABRP ART3 ITM2A IRF8 FZD9 TFF3 CD79A VGLL1
Column: fcell-09-701073.nxml--Gene
Caption: The result showed that 11 of the genes were associated with OS in TNBC (**Table 2**)  Univariate Cox regression analysis for the 11 of 111-genome instability-related genes associated with overall survival in TNBCART3CD52CD79AFZD9GABRPIRF8ITM2APRKCBSOX10TFF3VGLL1

Paper: PMC8312551
